Paper: PMC11160157
Gene lists read by software from the paper's tables and supplementary files (Rummagene). Names were converted to human gene symbols, whatever the organism studied; row order is not kept.

Column: LIO2-9-e1291-s001.xlsx-Supp_Table_1-Supplemental_Table_1_Genes_Included_on_Custom_TGE_Panel
Genes (218): PEX6, BSND, MYO3A, MASP1, ANKH, NOG, CLPP, CHSY1, MPZL2, SMPX, SLC33A1, GRHL2, TRIOBP, COL4A4, LMX1A, PPIP5K2, CD164, NEFL, USH2A, POU3F4, COL4A5, TIMM8A, AMMECR1, GSDME, SNAI2, POLR1D, EPS8L2, SLC4A11, MAN2B1, CCDC50, CEP78, SIX5, OTOG, SLC52A2, USH1C, ATP2B2, NDP, TUBB4B, MYO7A, DIAPH1, OSBPL2, ERAL1, HOMER2, SLC17A8, HSD17B4, GIPC3, SCD5, CDC14A, MITF, ADGRV1, RDX, ESRRB, CLIC5, EDNRB, HARS2, COL11A2, PDE1C, ATP6V1B2, CACNA1D, GAB1, PTPRQ, LHFPL5, ACTG1, PAX1, GREB1L, PLS1, PEX26, MANBA, AFG2A, PRPS1, KCNQ1, S1PR2, HOXA2, ATP6V1B1, SYNE4, PNPT1, GATA3, POLR1B, KITLG, TBC1D24, KCNJ10, CHD7, DSPP, P2RX2, COL4A3, WFS1, CLRN1, DCDC2, LRP2, REST, LOXHD1, GPSM2, ADCY1, OPA1, BCS1L, ELMOD3, DMXL2, EYA4, EYA1, FDXR, POLR1C, FGFR2, GJB3, SIX2, IFNLR1, COL2A1, WHRN, GRXCR1, STRC, HOXB1, LARS2, SLC22A4, SLC26A4, SPNS2, SLC26A5, COL11A1, TNC, CRYM, HGF, PJVK, MARVELD2, MSRB3, FGF3, LOXL3, DCAF17, CIB2, ILDR1, PCDH15, CLDN14, CABP2, SLC52A3, NARS2, TMPRSS3, USH1G, KARS1, TMEM126A, MCM2, MAP1B, FGFR3, DIAPH3, ESPN, CEACAM16, SERPINB6, MYO15A, CDH23, SEMA3E, NLRP3, KMT2D, TRRAP, TECTA, OTOGL, TMC1, TSPEAR, MET, RAI1, KCNE1, SUCLA2, GPRASP2, TCOF1, CLDN9, POU4F3, ABHD12, COL4A6, TWNK, FOXI1, CISD2, MYO6, SLC12A2, DNMT1, FITM2, TMIE, MYH14, NF2, TPRN, TMEM132E, LHX3, SLC19A2, OTOA, SLITRK6, MYH9, KCNQ4, WBP2, NR2F1, TFAP2A, BTD, ATP6V0A4, TJP2, SIX1, AIFM1, BDP1, COCH, COL9A3, EPS8, TBX1, SOX10, ALMS1, RIPOR2, PDZD7, TBL1X, PEX1, EDN3, COL9A2, CLRN2, SLC44A4, FGFR1, GJB6, GRAP, GJB2, LRTOMT, MGP, OTOF, PAX3, ROR1, COL9A1, ACTB, DLX5, DIABLO, GRXCR2

Column: LIO2-9-e1291-s001.xlsx-Supp_Table_2-Unnamed_15
Genes (10): PAX3, USH1C, TBC1D24, GATA2, MITF, GJB2, CDH23, SLC26A4, MYO7A, AFG2B
